Gene lists read by software from the paper's tables and supplementary files (Rummagene). Names were converted to human gene symbols, whatever the organism studied; row order is not kept.

Genes (23): B3GAT1, CCR4, CCR6, CCR7, CD14, CD19, CD27, CD4, CD69, CD8A, CTLA4, CXCR3, CXCR5, ENTPD1, EOMES, FAS, ICOS, IL7R, LAMP1, PTPRC, TBX21, TIGIT, TNFRSF18
Column: v1.xml-Table_IV-Antigen

Paper: PMC8184121
